Paper: PMC5563086
Gene lists read by software from the paper's tables and supplementary files (Rummagene). Names were converted to human gene symbols, whatever the organism studied; row order is not kept.

Column: APJCP-18-11.nxml--Gene
Caption: alterations, it is reasonable to remark and comment on part of such affected genes. **Table 2**  Genes Related to Carcinogenesis and a Summary of Their Physiologic RolesCCL14SICA2StARSPINT1Keratin 8FoxM1BFOLR1CRABP1Claudin-7eEF1A2PTCH2PPP1R1ABXRCC5ARID1ARUNX3
Genes (8): ARID1A, CCL14, CRABP1, FOLR1, PTCH2, RUNX3, SPINT1, XRCC5
